Source: Rummagene, which extracts columns of genes from supplementary tables. Genes are given as human symbols even where the study used another organism, and not in the table's order.

Genes (34): IGFBP3 IGH CST3 AHSG CFL1 JCHAIN HP ACTA2 CRP S100A8 HBA2 FGA LRG1 DEFA3 BTD MMRN1 PIGR TF CALM2 H2BC15 PPIA SAA1 ACTG1 LCP1 PGLYRP2 SERPINA3 SAA2 SERPINA5 ORM1 ITIH2 TAGLN2 GAPDH CRTAC1 HBB
Column: mmc1.docx-2-Table_S3_Analysis_of_significant_differentially_expressed_proteins_Covid_vs_Control

Genes (25): SERPINA1 SELENOP CFP SERPINA5 C8G TAGLN2 CFL1 AHSG LRG1 PPIA IGFALS IGFBP3 CRP CST3 C8B ACTG1 S100A8 PCYOX1 PGLYRP2 C8A SPARCL1 ACTA2 BTD PON1 GAPDH
Column: mmc1.docx-3-Table_S4_Analysis_of_significant_differentially_expressed_proteins_Influenza_vs_Control

Genes (9): CRP S100A8 SAA1 SAA2 IGFBP3 ACTA2 TAGLN2 PPIA CFL1
Column: mmc1.docx-4-Table_S5_Analysis_of_significant_differentially_expressed_proteins_Mix_vs_Control

Paper: PMC12766177
